Paper: PMC9128104
Source: Rummagene, which extracts columns of genes from supplementary tables. Genes are given as human symbols even where the study used another organism, and not in the table's order.

Column: 12864_2022_8625_MOESM1_ESM.docx-0-Gene; 12864_2022_8625_MOESM1_ESM.docx-4-Gene
Caption: The selection of the **1**  Additional file 1
Genes (5): TAS1R3, GAPDH, TAS1R1, LPAR5, GPR139

Column: 12864_2022_8625_MOESM1_ESM.docx-2-Gene
Caption: The selection of the **1**  Additional file 1
Genes (40): GRM2, TAS1R1, AQP12A, TAS2R7, GRM5, GPRC6A, TAS2R1, ANPEP, AQP5, PKD2L1, AQP4, HCN3, GPR139, GRM3, GRM7, SLC2A1, AQP8, AQP10, SLC16A3, SLC15A1, AQP9, SLC5A1, HCN2, GNAT3, AQP3, FFAR4, AQP7, AQP11, GRM1, CASR, SLC2A8, CD36, AQP1, LPAR5, HCN4, GRM8, GPRC5B, SLC16A8, HCN1, TAS1R3

Column: 12864_2022_8625_MOESM1_ESM.docx-2-Gene_1
Caption: The selection of the **1**  Additional file 1
Genes (40): SLC6A14, SLC7A6, YWHAQ, PDHX, SLC16A7, DLAT, GPT, YWHAE, OGDH, ENO1, SLC38A2, SLC16A3, SLC2A4RG, SLC43A2, AGXT2, YWHAZ, SLC36A1, LIAS, NHERF2, BSG, NHERF1, SLC2A2, SLC2A14, SLC9A3, SLC7A11, SLC3A1, SLC7A5, PKM, SLC38A1, SLC5A10, CS, PDHB, SLC9A2, SLC7A7, SLC7A1, SLC7A2, SLC1A2, SLC2A4, SLC1A1, SLC2A5

Column: 12864_2022_8625_MOESM1_ESM.docx-2-Aliases_1
Caption: The selection of the **1**  Additional file 1
Genes (14): BSG, SLC7A11, GIT2, SLC38A2, SLC9A3, SLC38A1, SLC9A2, SLC5A10, GNAT3, GPT2, SLC2A5, SLC16A7, SLC43A2, SLC1A2

Column: 12864_2022_Article_8625.nxml--Measurement
Caption: average in each individual (n = 5) with accuracy of 99.9% (Phred score ≥ **3**)  Single nucleotide polymorphisms (SNP) with deleterious effecta. The SNPs identified in amino acid and glucose sensor/transporter genes in slow (SG) compared to fast (FG) growing chickensLPAR5CSNAT1SNAT2–LAT1TAS1R1TAS1R3GTGNAT3mGluR7ASLC5A10GEFHS1AKGDH
Genes (18): AGMAT, PDHB, YWHAE, GOT1, PRPS2, PKM, LIAS, SDHA, YWHAQ, TPI1, CKM, ENO1, YWHAZ, PDHX, CS, CKB, OGDH, SDHB

Column: 12864_2022_Article_8625.nxml--Ligand
Genes (11): SLC7A5, SLC7A11, TAS1R3, GRM7, YWHAQ, NHERF2, SLC38A1, OGDH, TAS1R1, SLC2A4RG, SLC38A2

Column: 12864_2022_Article_8625.nxml--Transporter_Sensor
Genes (9): SLC38A2, TAS1R3, SLC38A1, OGDH, LPAR5, TBXT, SLC5A10, TAS1R1, GNAT3
